Source: Rummagene, which extracts columns of genes from supplementary tables. Genes are given as human symbols even where the study used another organism, and not in the table's order.

Genes (28): CDH1, ERBB3, F11R, FGFBP1, FN1, FZD7, GSC, GSK3B, KRT19, MITF, MMP9, NODAL, PDGFRB, PTP4A1, RGS2, SERPINE1, SNAI1, SNAI2, SNAI3, SPP1, STEAP1, TFPI2, TSPAN13, VPS13A, WNT11, WNT5B, ZEB1, ZEB2
Column: v1.xml-Table_1-Gene

Paper: PMC4083690
